Paper: PMC9352029
Source: Rummagene, which extracts columns of genes from supplementary tables. Genes are given as human symbols even where the study used another organism, and not in the table's order.

Column: pone.0270843.s001.xlsx-Items_of_attitude-Unnamed_2; pone.0270843.s001.xlsx-EFA_Results-Unnamed_2
Caption: (XLSX)  Click here for additional data file
Genes (10): F11, F9, ATP5PF, F2, F5, F12, F10, F7, F8, F3

Column: pone.0270843.s001.xlsx-Factor_Loadings-Unnamed_2
Caption: (XLSX)  Click here for additional data file
Genes (8): F12, F8, ATP5PF, F2, F10, F7, F5, F11
